Paper: PMC9950507
Source: Rummagene, which extracts columns of genes from supplementary tables. Genes are given as human symbols even where the study used another organism, and not in the table's order.

Column: DataSheet_1.docx-3-Gene
Caption: and TBM III, respectively ( Figure 1 ). Their NMR data were listed in **Table S1**  Click here for additional data file
Genes (13): CCL2, CCL3, CCL5, CSF2, CXCL2, GAPDH, GATA3, IL10, IL2, IL4, IL6, PTGS2, TBX21

Column: DataSheet_1.docx-4-MCC
Caption: and TBM III, respectively ( Figure 1 ). Their NMR data were listed in **Table S1**  Click here for additional data file
Genes (9): BTK, IL10, IL6, LCP2, LYN, SYK, TNF, VAV1, ZAP70

Column: DataSheet_1.docx-4-MNC
Caption: and TBM III, respectively ( Figure 1 ). Their NMR data were listed in **Table S1**  Click here for additional data file
Genes (9): CCL2, CSF2, IL10, IL6, LYN, PLCG2, PTPRC, SYK, TNF

Column: DataSheet_1.docx-4-Degree
Caption: and TBM III, respectively ( Figure 1 ). Their NMR data were listed in **Table S1**  Click here for additional data file
Genes (9): CCL2, IL10, IL6, LYN, NFKB1, PLCG2, PTPRC, SYK, TNF

Column: DataSheet_1.docx-4-Closeness; DataSheet_1.docx-4-Radiality
Caption: and TBM III, respectively ( Figure 1 ). Their NMR data were listed in **Table S1**  Click here for additional data file
Genes (8): CCL2, CSF2, IL10, IL6, LYN, PTPRC, SYK, TNF

Column: DataSheet_1.docx-4-Stress
Caption: and TBM III, respectively ( Figure 1 ). Their NMR data were listed in **Table S1**  Click here for additional data file
Genes (8): CCL2, FOS, IL10, IL6, LYN, PTPRC, SYK, TNF

Column: DataSheet_1.docx-4-EPC
Caption: and TBM III, respectively ( Figure 1 ). Their NMR data were listed in **Table S1**  Click here for additional data file
Genes (9): CCL2, CCL4, CSF2, IL10, IL6, LYN, PTPRC, SYK, TNF

Column: DataSheet_1.docx-5-TFs
Caption: and TBM III, respectively ( Figure 1 ). Their NMR data were listed in **Table S1**  Click here for additional data file
Genes (10): CEBPA, JUN, NFKB1, NR1I2, RELA, SP1, SPI1, STAT1, STAT3, STAT6

Column: DataSheet_1.docx-6-Gene
Caption: and TBM III, respectively ( Figure 1 ). Their NMR data were listed in **Table S1**  Click here for additional data file
Genes (10): IL6, LYN, NFKB1, NOS3, PTGS2, SYK, TLR8, TNF, VAV1, ZAP70
